Source: Rummagene, which extracts columns of genes from supplementary tables. Genes are given as human symbols even where the study used another organism, and not in the table's order.

Genes (405): MT1M, IGFBP2, NICOL1, TNFSF9, CRISP2, ODC1, EOMES, COL22A1, GDF15, LGI2, TYMP, FZD8, KDR, GALNT16, LRP3, MZT2A, GLTPD2, MEDAG, HAP1, H2AX, TIGD5, HAS3, SLC45A4, SYNDIG1, BEX5, PGCKA1, DPP10, CCNA2, HS6ST2, SYT16, NUF2, PKLR, ENC1, ALPL, KCNF1, C1orf116, ADAMTS18, TNFRSF11A, NEURL2, FST, VPREB3, GP1BA, OTUB2, MTSS1, DUSP9, RNF126, CHST7, FDCSP, TMPRSS9, ZNF878, ZNF628, THBD, N4BP3, UBE2C, NAP1L3, DACH1, CNGB3, LPAR3, IGFLR1, KRT16, KIF20A, NKX2-8, ZFPM1, HES7, SMOC1, STOX2, CCDC87, TMC5, FAM53A, RSPO2, ADM5, TUBA3C, OPN5, CNR1, GABRB2, FAM107B, SLCO4A1, ESYT3, PWWP2B, MTLN, STAP2, ENHO, NUP210, CDO1, CCDC85B, PEAR1, MAP1S, RHOXF2B, RASL11A, ZNF219, NYAP1, SLC1A1, FGD4, ADAMTS17, CHD7, DUSP8, TEDC1, VSTM2L, NCAM2, OCA2, ZYG11A, SLC6A17, CCND2, CHRNA6, ACBD7, ZNF502, SSBP4, MYEF2, SPON2, FDXACB1, MN1, CAMK1D, CENPE, ISM1, UGT8, IGSF11, ADRA1B, SUN3, MFSD2B, RAB34, ADORA2A, TFAP2D, KCNG1, PARD6A, HMGA1, AURKA, PTGIS, PLAGL1, COCH, LAX1, BDKRB1, H4C11, ABCB1, PIWIL2, SLC27A2, PNPLA4, ARL6IP1, GBX2, SYT2, VAT1L, SCN5A, DHRS9, ABCA10, HS3ST1, RGS20, PPM1J, RYR3, LRP4, RAB39A, SFRP5, PRSS3, DIRAS1, SLC7A2, MZT2B, EHD1, TPPP, GATA6, KRABD1, ADIRF, ANTXR2, SLC34A3, LRRC2, CACNG7, RAB26, TERT, CFAP161, BEGAIN, VASN, RIPPLY3, CD70, ZSWIM4, NEK2, KRT7, EPHB1, SFTPB, IGFN1, NCEH1, CGB1, LAMA3, FSCN1, EVC2, MEST, RAB6C, ABCB11, LYZL1, SLC16A6, GCM1, CA2, SDK2, FBXW12, SCRIB, FAM110A, GRB14, SACK1D, MGMT, ABCA8, ITGA2, PSG4, PTPRC, SVIP, PTRH1, PHOSPHO1, SLC7A5, TLNRD1, MAL2, TMEM145, ZNF704, GALNT13, GAS2L1, STX11, HMMR, ATAD3C, PREX1, PLBD1, DGAT2, ATP6V0A4, KREMEN2, AMTN, PGBD3, TMEM156, SPSB2, ICAM5, SLC19A1, DKK1, FAM133A, CST1, PCSK6, FGFBP1, VCX2, NKX2-5, PAGE2B, CCNJL, ARHGAP39, KRT15, NOTCH1, ENDOU, CELSR1, GBA3, NTN4, HS3ST3B1, UBASH3B, CLVS2, SSTR2, CDC42EP1, SPX, CFAP97D1, TPX2, SAPCD2, SLC45A1, ZNF784, ABLIM1, MVB12B, PLAT, IHO1, MAP3K7CL, BMP6, CCDC3, PKMYT1, PRR7, CLNK, INSR, B3GNT3, CYP2S1, GDF6, VSTM1, WNT10A, KRT80, IL12B, SLX9, A4GALT, NTF3, SACK1B, TIPE1, IL6R, RND1, ESRP1, WDR64, ADRA2A, SFRP1, FCRLB, WNT2B, C2orf72, TMEM52, H2AC16, LUZP2, LINGO2, TMEM158, RAPGEF3, ERBB3, NAALADL1, FCER1G, ALDH1A3, CD9, TMEM160, C6orf132, HBE1, PPP1R16A, RHOXF2, CREB5, ADAP1, PLCH2, UBE2S, GATA2, CEP55, ARVCF, SERPIND1, TNFRSF17, BMAL2, SPTB, SLC1A7, EPS8L3, REX1BD, RHOF, TRAF1, LIN28B, IGFBP3, BEST3, BST1, H2BC26, CLMB, AADAC, H2AC25, WSCD1, ETV4, RELN, PTPRT, PRR5, CAPN15, AMHR2, ANPEP, FJX1, SLC43A3, ABTB3, PLCXD2, ZNF579, MC5R, SH3RF3, GSTM1, CST2, ITGB3, OCLN, SLC9C2, FAM43A, ARHGAP8, GPRC5A, FOXC2, XK, CARMIL2, CDKN2A, S1PR5, BAIAP3, ENPP5, IGFBP1, ADAMTS8, LRRC20, KLHL32, IRX3, ADAMTS1, EEF1A2, TMPRSS15, CPXCR1, ZNF132, SHISA2, PTGER1, GREP1, KLHL4, TPGS1, ABTB2, TAS2R1, CERS1, LRFN4, CCNB1, CXCL8, ZFP28, LRFN1, IL6, MXD3, TUBB4A, ANO5, ADAT3, EBF3, YPEL1, ASRGL1, CCBE1, ITGA8, TSLP, SEMA6A, NEURL1B, TNFRSF1B, NFATC1, LTB, GGN, PRIMA1, PALM, THEM6, ZNF140, ZNF787, OSR1, PAK4, TAL2, CHL1, H2BC1, PLK1, LMO2, CERS4
Column: jci-135-182394-s100.xlsx-Hs578T-GENE_NAME

Genes (365): MAFB, ADGRG7, VAV1, ETNK2, CCL22, LAG3, TNNT2, CYP1A1, PRSS1, SOCS3, ULBP3, PODNL1, ATP2C2, KIFC1, LRG1, IQCN, CDYL2, HASPIN, CD79A, PPM1E, HMMR, FUT1, AURKA, ARMCX4, PIK3CG, NEURL1B, CABYR, DLGAP5, HSH2D, PRKG2, SEMA7A, RTL5, UBE2C, CHI3L1, P2RX7, ANKRD37, SOWAHB, CLDN11, OLFM2, MAFF, CMTM7, LUZP2, CAPN9, FAP, SDK1, IQGAP3, ETV5, NEK5, OVOL1, SYP, KIF22, SPAG5, CD19, RUMY4, CHP2, ST6GALNAC1, TMC8, VGLL1, CENPF, SCARA3, LAMP3, TPX2, RND1, MTFR2, TDRD9, DOCK11, PLCXD2, ACTBL2, RUMY1, ZNF280A, SMKR1, MKI67, CKAP5, FUT6, TCF4, C20orf202, RANGAP1, RNF26, BRD8, CD68, PADI1, FGD5, CCNB1, EPOR, LCT, KIF18A, MAGEA1, TUBA8, LDLRAD1, RACGAP1, CTSF, SRGAP2B, TUBA1B, LAYN, TIPE1, SLIT1, TINCR, SAA1, RDM1, EPOP, PADI3, TMEM8B, LRRC37B, ADAM21, AURKB, HAP1, CRHR1, CDCA2, CSKMT, AGT, BEST1, ODF2, NHERF4, ACBD7, KPNA2, BIRC5, MBOAT4, PIMREG, LIF, ABCC11, STAG3, NIBAN3, TSPAN1, NCAPH, PRPH, WFDC12, CES3, NUSAP1, CENPA, PIGR, KIF21B, NXPE2, SLC43A1, HTR3A, CCNB2, PCSK6, DEPDC1, SERPINA1, GCNT1, CLU, SYT14, CKAP2L, PDE2A, DUSP6, INCENP, DNMT3B, CLCNKB, DDIT4, GPAT2, HKDC1, PTTG1, LRRC73, PIF1, PKHD1, KLHDC7A, MB, NDE1, MSRA, KIF2C, ARSG, NPTXR, TUBB4B, PADI2, TOP2A, BTBD19, UAP1L1, H2AC1, PRR11, KIF14, SYNE1, CRYL1, YPEL1, BBOX1, KRT72, SOX5, TACC3, H4C5, KLK6, PDK2, VWA7, FSCN3, SLC44A4, TMEM232, CACNA1I, IZUMO1, KNSTRN, KCNJ5, HBEGF, HNF4G, TUBB2B, LPO, PPM1M, CD22, GBA1, SNAI1, CCNF, FBXO15, RGS16, TROAP, MYOM3, BUB1, TUBB2A, HROB, SPEF1, DEPDC1B, ALB, CAMK1, MYEOV, KIF20A, TIMELESS, F8A1, CEACAM5, FOXA3, CDHR4, INHBE, FOXM1, CCDC185, GPSM2, ANGPTL4, GDF15, NCAPD2, UNC13B, IGSF1, GAS2L3, TRAIP, ASPM, LY6G6C, MUC4, GAB2, TENT5C, PSRC1, RETREG2, GAD1, TMEM45B, NEK2, AGR3, GCNT3, MMP25, RNF122, GOT1, SIX2, CDKN2D, HSD17B11, MEIOB, CCR9, GIPC3, STPG3, MVB12B, BMERB1, NWD2, GUCA1B, SPINK8, WASF3, CDIP1, RHOBTB2, TNF, MYO1G, DNAH6, BPIFB1, H4C2, KIF23, CRAT, TMEM253, TMEM71, POC1A, HVCN1, FOLR1, SIM2, FBXO39, WRAP53, ASNS, PRC1, PPP2R5D, PLK3, SLC5A5, KLHL6, IVD, FRMPD1, PLIN4, ESPL1, CCNA1, NKAIN1, FKBPL, CDH23, NOMO3, DBF4B, DMBX1, LCA5, OVGP1, DHRS9, DMBT1, FBXO43, BCAS1, DHRS7B, ARL6IP1, CDC20, SPTB, H2BC1, LMX1B, FAM194C, PGF, GBP7, TMPRSS11E, KRT2, MARCHF8, SPAG4, RPS17, RPH3AL, SESN2, DLX4, MTNR1A, CCL26, PLK1, MAFA, DCXR, CKS2, TCN2, ANPEP, TULP2, DNAH10, TGM1, FOSL1, ANLN, HSPA6, CDCA3, RASD1, CIT, SACK1D, ULBP1, SLC18A2, CDC25C, DDIT3, FNDC7, SGO2, DCX, AAAS, DRC10, INHBC, CNTROB, RHEBL1, TMCC2, SLC28A3, RASL10B, TNFRSF9, SRGAP2C, HJURP, HSD17B13, CENPE, MGAM, ANTXR2, SHISA9, TMSB15A, GRAMD2A, DIP2C, TUBA1C, CDC25B, GTSE1, TACR3, KIF4A, APOBEC3B, HTR4, CDCA8, PAPPA2, QRICH2, C5AR2
Column: jci-135-182394-s100.xlsx-HCC70-GENE_NAME

Genes (79): COX7C, SDHD, COX8A, ATP5PF, NDUFA8, UQCRH, SDHA, ATP5PO, COX7A1, COX6A1, NDUFA2, UQCRB, NDUFB7, COX6B1, NDUFA1, UQCR11, NDUFS2, COX7B, ATP5F1C, UQCRQ, NDUFS7, NDUFA6, NDUFA7, ATP5MF, ATP5F1A, NDUFC2, SDHB, NDUFS4, ATP5ME, UQCRFS1, UQCRC1, NDUFS1, NDUFB10, NDUFB4, NDUFV1, ATP5F1E, NDUFS3, COX6B2, COX4I2, ATP5MG, UQCR10, UQCRC2, NDUFC1, NDUFA11, NDUFS8, NDUFB3, NDUFB1, ATP5MC1, ATP5MC2, NDUFB2, COX6C, COX7A2, NDUFA5, ATP5PD, NDUFA13, COX4I1, NDUFS6, NDUFB9, NDUFA10, COX5A, NDUFS5, NDUFV3, SDHC, NDUFB5, NDUFA3, NDUFA12, NDUFA9, NDUFB8, CYC1, NDUFB6, COX5B, ATP5F1B, ATP5F1D, NDUFB11, NDUFV2, ATP5PB, COX7B2, ATP5MC3, ATP5IF1
Column: jci-135-182394-s101.xlsx-Ctrl_vs_KIF20A_sg-GENE_NAME

Genes (81): ATP5MF, NDUFA8, UQCRH, COX7A2, NDUFB9, NDUFS5, ATP5F1E, NDUFA2, NDUFA3, COX7C, ATP5F1A, NDUFA7, NDUFC2, NDUFS8, ATP5MC3, NDUFB1, COX7B, NDUFA5, COX6B1, SDHB, NDUFB4, NDUFB10, COX6B2, NDUFS3, CYC1, UQCRFS1, NDUFAB1, ATP5PD, NDUFB3, NDUFA6, NDUFS6, COX5B, NDUFA12, ATP5MJ, NDUFS1, COX8C, NDUFB5, ATP5F1D, ATP5MC1, ATP5MC2, COX5A, NDUFA13, NDUFB2, ATP5PB, NDUFA9, NDUFA11, NDUFA1, UQCRQ, UQCRC1, NDUFB11, UQCRC2, COX7B2, NDUFS7, UQCRB, NDUFA10, ATP5MK, SDHC, UQCR10, ATP5PF, NDUFV1, NDUFS4, ATP5MG, NDUFB8, UQCR11, COX6A1, ATP5F1B, NDUFB7, COX4I1, ATP5PO, ATP5F1C, NDUFV3, NDUFC1, NDUFS2, SDHA, COX7A1, ATP5ME, SDHD, NDUFB6, COX6C, ATP5IF1, COX8A
Column: jci-135-182394-s101.xlsx-KIF20A_OE_vs_EV-GENE_NAME

Genes (8): HMMR, NEK2, KIF20A, H2BC1, GDF15, MVB12B, ANPEP, CCNB1
Column: jci-135-182394-s103.xlsx-Fig_1-Unnamed_1

Genes (80): COX6A1, NDUFB2, SDHC, NDUFA5, NDUFA2, NDUFS4, NDUFA12, ATP5PO, SDHA, ATP5PB, NDUFS1, NDUFV2, UQCRC1, NES, NDUFC1, NDUFB7, NDUFB9, NDUFS7, UQCRQ, COX7B, COX7A2, ATP5PF, NDUFS8, COX7C, NDUFA1, ATP5PD, UQCR11, ATP5MF, NDUFA3, ATP5F1C, ATP5F1D, ATP5MG, NDUFB11, NDUFB3, NDUFA7, ATP5ME, NDUFB6, UQCRB, NDUFA13, NDUFB5, UQCRFS1, NDUFB4, COX6B1, ATP5F1B, NDUFV3, SDHD, ATP5F1E, ATP5MC1, NDUFAB1, NDUFV1, UQCRH, NDUFS6, NDUFS3, UQCR10, ATP5IF1, CYC1, ATP5F1A, COX5B, UQCRC2, COX6B2, NDUFC2, ATP5MC2, NDUFB8, NDUFA8, NDUFS5, COX4I1, ATP5MC3, SDHB, COX7A1, NDUFA6, NDUFB1, COX5A, NDUFA10, NDUFA9, COX7B2, NDUFB10, NDUFS2, NDUFA11, COX8A, COX6C
Column: jci-135-182394-s103.xlsx-Fig_6-Unnamed_1

Genes (7): SDHA, COX5B, COX8A, UQCRH, KIF20A, ATP5MF, NDUFB8
Column: jci-135-182394-s103.xlsx-Fig_S7-Fig_S7A

Paper: PMC12700555
